Gene lists read by software from the paper's tables and supplementary files (Rummagene). Names were converted to human gene symbols, whatever the organism studied; row order is not kept.

Genes (246): PPFIBP2, OLFML1, ORC1, ART1, GNG13, IGF2BP1, PHOSPHO1, JMY, TRIM28, TGFBR2, CC2D1B, THEMIS2, PLG, DNPEP, LIMS2, PMPCA, ABCB6, MEIG1, STK16, PLCB4, PCNX2, TNFAIP1, MYC, LTB4R2, PPP1R8, KCNK1, OBSL1, SGSM2, DPM1, MAP3K4, ANAPC1, NLK, FAF1, ZNF536, ZC3H6, RBSN, RSRC1, SMPDL3B, MERTK, FGD5, INPP5E, TCERG1L, PROC, EIF4ENIF1, CKAP5, F2, TMEM97, KDM1A, PIK3IP1, BARX1, ANKZF1, TNFRSF11B, FCHSD2, RPA2, GABPB1, NR2C2, RRAGC, ENPP2, LRRC56, TMEM243, TRDN, LMCD1, VTI1B, ATP2B2, TPP1, EIF2AK3, NPHP1, TCP11L1, KCNG1, GRM7, LUZP1, MNT, LHX2, ATG9A, MYCBP, ZFAND2B, HNRNPR, LMO4, HOXB13, AGPAT4, RLF, GATM, RACK1, DEPDC7, PTPRD, BRD2, P2RY2, SYT9, GIP, ILK, ENTR1, USP8, PAK5, TMEM171, NAPB, TRIM33, CCNL1, DMTF1, TAP2, EPS15, ARG2, SERPINH1, HARBI1, MALL, CARD9, ZNF652, CTNNA2, RASSF7, STXBP4, HLF, DCLRE1C, COX11, TOM1L1, NFATC2, SOX8, RPS6KA2, PAQR7, GNGT2, SPEG, MYO7B, PTPN1, AMBRA1, GMPPA, LRP4, ANKFN1, BUB1, SEC16A, DCHS1, CYP21A2, ADNP, LRRTM1, STK11IP, LIMK2, FCHO2, HDC, IWS1, TRIM27, UVRAG, OSBPL9, PLEKHH1, SUCLG1, GZF1, CAV3, FOXI3, WDR33, PISD, DMGDH, PARD6B, IL4I1, TMEM174, PKN2, TRIM32, RBFOX2, TRPM7, PTPRN, MAL2, PCTP, ELAPOR2, SUV39H2, PRR14L, SFT2D1, MPC1, RIPOR3, GADL1, SFI1, DEPDC5, CCNE1, RETREG2, STMN1, RPIA, IFT20, SLC30A2, SNAPC4, ASIC4, ACSBG1, LCMT2, DGKD, SNF8, HTR1D, TXNDC12, XKR8, SHOX2, FOXG1, DENND1A, ATG13, PTAFR, PATZ1, PTPDC1, TRIM29, GLB1L, DNAJB2, C4A, ARSB, KSR1, NUMA1, TGFBI, TRIM34, RNF121, TRIM31, MYH9, ZFYVE9, UBE2Z, NOTCH1, TMEM100, MRPS25, TRIM7, INHA, FGA, TXN2, PAFAH2, SFN, DNAJC8, DES, FOXRED2, CALCOCO2, HLA-DMA, COLEC10, TAPBP, BTF3L4, ABI3, PAFAH1B1, VEPH1, PHRF1, TRIM63, EYA3, PPP2R2D, STX12, RPS3, LAMP5, C2, URI1, MMD, ELAVL4, PTX3, PHF2, TAP1, OXTR, ZMPSTE24, PIM3, LMF1, NRDC, SPOCK1, SLC23A3, CA10, PIGH, RAB3B
Column: 12711_2016_252_MOESM6_ESM.xlsx-Sheet1-Unnamed_3

Genes (74): ILK, C2, MALL, XKR8, VTI1B, GNG13, ATG9A, KSR1, PAK5, ATG13, SGSM2, TRIM27, CYP21A2, CAV3, CTNNA2, RPS6KA2, F2, TOM1L1, PTAFR, MMD, NFATC2, PTPN1, PPP2R2D, UBE2Z, TRIM7, LMO4, TAP2, TCP11L1, PISD, LTB4R2, SEC16A, DENND1A, GABPB1, RPIA, RACK1, EIF4ENIF1, THEMIS2, LIMK2, TGFBR2, PTPRN, TNFRSF11B, PTPDC1, ZNF652, MAP3K4, INPP5E, FAF1, FGA, PIM3, CC2D1B, WDR33, TAP1, RASSF7, PAFAH1B1, ATP2B2, GRM7, PTPRD, IGFBP1, ARG2, PLCB4, PMPCA, TNFAIP1, SFN, ZMPSTE24, SNF8, HLF, ZFYVE9, HDC, FOXRED2, SUCLG1, STXBP4, MYC, CCNE1, PROC, IL4I1
Column: 12711_2016_252_MOESM10_ESM.xlsx-Sheet1-Unnamed_1

Paper: PMC5041578
